Source: Rummagene, which extracts columns of genes from supplementary tables. Genes are given as human symbols even where the study used another organism, and not in the table's order.

Genes (5): ADAMTS5 MMP13 MMP3 MMP9 PCNA
Column: mmc1.docx-0-Target_gene

Paper: PMC11224931
